Paper: PMC8015777
Gene lists read by software from the paper's tables and supplementary files (Rummagene). Names were converted to human gene symbols, whatever the organism studied; row order is not kept.

Column: Table_1.xlsx-Supplemental_Table_1-GeneName
Caption: and NHS (p<0.05 two tailed t test) were identified (723 genes in total) (See **Supplemental Table 1**)  Click here for additional data file
Genes (682): CCL3, HNF4A, PDZK1, TENT5D, MAGEB10, WDR38, CCK, CCL17, DIPK1C, ASB15, ACOX2, POF1B, FOXD4L4, SPO11, UBIAD1, SLC38A8, FOSL1, TIMD4, AADAC, TMEM97, MANSC4, CRABP1, GALNT15, SLC6A15, IRS4, YOD1, ACOT4, BCAT2, OR6B3, ACSM6, PON3, DRD5, FASN, SYNGR4, VAX2, ABCC11, NEUROD1, CUX2, MC5R, PNLDC1, CHRNA4, P2RX5, FFAR1, CA14, UGT1A7, KRT79, CLMP, GPR143, NCR3LG1, H2AB2, SIGLEC6, PFKFB4, CLEC12B, FABP7, FRG2, DMBX1, MYO18B, E2F7, OR10A2, GAD2, HSD3B1, CRYBA1, ERV3-1, ZBBX, PVRIG, KCNV1, PRR27, MS4A18, CLDN25, SEC14L4, MVD, EFCAB3, CCDC63, FOXN4, BOLA2, AMBP, TOGARAM2, HGD, KLK6, SLX1B, CPXM1, HMX2, FCRL5, RGS7BP, OR14I1, GAL, MYPN, SNAP25, GAST, HILPDA, TAS1R1, MMD2, SFTPC, APOC1, PGA3, FGB, OCA2, PRDM14, EMILIN3, HAO2, GPD1, ASB11, NKAIN4, C2orf78, FATE1, OR52D1, MUC21, STC1, FLG2, GGT5, PHF21B, SNTN, CDC14C, ZNF280B, FBP1, DDO, FGFBP1, KLRC4, IZUMO3, CPA1, GCKR, CYP4F2, PANX3, OR11H6, OLFM4, FCN2, RGS9BP, COL26A1, NANOS1, ANLN, OTOL1, PM20D1, DERL3, KCNA1, PMEL, NPSR1, SLC7A11, ARL14, TEX13D, LRTM1, TLX1, ELOVL3, HABP2, TRPM8, KNL1, DUXA, BIRC7, ARGFX, ATOH7, GSTM1, ABCC8, GABRA5, USH1G, GPX3, AKR1B10, GSG1L, NOBOX, GLYATL1, CERS1, SLC2A2, OR7C1, BLMH, GCSAML, GJA8, LIM2, MSMO1, SP8, GUCY2D, CHADL, NKAIN3, PNPLA5, ZDHHC11B, CACNG2, CNBD1, C1orf146, IRX6, PCP4L1, PTCHD4, EZHIP, MCHR1, FBXO16, IGSF11, FAM194C, ZNF727, GPR15LG, LTK, PDE6A, PWP2, TMEM212, NHEJ1, FER1L6, NXPE2, UBE2QL1, IQCJ, SLC17A1, ACAT2, PC, SLC25A18, PTGDS, SEC14L6, CHI3L2, CALR3, DTX4, OR4F17, VPREB3, ODAM, FADS2, PKLR, IRF4, CSRP3, PCDHA12, PRDM9, LOC102724971, KISS1, ZNF560, CABP5, VWC2L, CNTF, IFNA6, TAAR6, TRIM49C, AGPAT1, PLCXD2, AWAT2, HPN, SLCO1A2, MFRP, SSMEM1, IL36G, VSX2, SLC25A35, SLCO4C1, XIRP1, CNDP1, INSIG1, GDA, ACOT2, CDH2, MGST1, KRT6B, MDK, ZP1, AFM, TMCO2, OR2A1, AICDA, DTHD1, ANKRD30BL, RSPO4, PIWIL3, SLC17A4, LGALS9B, PEBP4, F11, DGAT2L6, PRDM13, ACSBG1, TEX19, CENPF, STEAP1B, KCNH8, CENPE, NWD2, SGK2, VEPH1, CYP11B1, ALX1, C1orf141, CELA2A, EDDM3A, ACTL7A, KIF1A, UPK1A, H3C14, MOGAT2, FA2H, RAB6C, GOLGA6L2, LMOD2, MYL1, WFDC12, PLIN2, CCDC172, KLF15, LRRC10, SPRR3, H2AB3, CRYM, REEP6, KCNK10, PRL, OR2T5, LYPD8, FAM9B, ASPNAT, ANO7, SLC35G3, KCTD8, OR52J3, CDH3, FGF20, OR7A5, GFRA3, EREG, NLRP13, UGT1A3, SLC22A9, F9, LDHD, REG4, MAB21L1, CCDC177, PPARG, GABRA1, BEND2, ENHO, PF4, UBE2U, CHRNB3, BNIP5, LGI3, OR51B4, TMIGD2, PLP1, OR2A25, BEST1, DLK1, HAMP, PATE2, ESCO2, NXPH4, ACSM3, APBA2, DEFA5, ASB18, ZNF730, PCSK2, CST2, GPR174, TPPP3, GOLGA8G, OMG, TRIM67, DRGX, RUMY3, SYT12, NAT16, CTAGE9, PTPRQ, CCDC73, OTOP2, PAGE2B, GUCA2B, FRMPD1, CCL11, GOT1L1, AQP4, CHGA, PECR, MOCS1, TAGLN3, SLC30A10, MYBPH, MUC19, FAR2, ZIC1, CRISP3, GADL1, GLRA3, C12orf56, GLYATL3, DCT, BANF2, SLC2A7, G6PD, MOGAT1, KRT4, MFSD12, PKHD1, TMPRSS11E, CRAT, SLC24A5, TMT1B, NEUROG1, C5orf46, TAS1R3, PCDH15, SYPL2, KCNK12, CFAP95, MDGA2, BRDT, MLANA, TMIGD1, SYNE4, ARL9, NCBP2L, SEPTIN4, TYRP1, OTOS, KRT76, RNF133, CMKLR2, FOXD3, PAX2, ANGPTL4, SYT6, FAM25G, DDIT4, SAA1, SLC35G4, LRFN2, KLK9, APOBEC1, OR6M1, SPATA31C1, XAGE1B, HTRA4, SFTPA1, GRM6, ALOX15B, ELOVL5, GCOM1, SLC6A17, TCF24, MUC1, KCNIP1, BTG4, GLDC, SULT4A1, C1orf87, MSRB1, TMEM202, HBG2, POU2AF1, MYL10, RGS8, FGF16, LRRC74A, ACO1, ADGRG2, ACCSL, TTLL6, TAFA4, SOX1, SDSL, OTOP3, MARCO, FCAMR, PAH, CSMD1, CELA3A, LCE1E, PGBD3, NCAPG, TPTE, CBLL2, MUC22, KLK2, OCM2, P2RY1, HSD3B2, KCNN2, OTP, LRG1, TEX38, VAX1, IL5RA, TRIM55, DNAJB8, HTR3A, GPR63, COL24A1, HSFY2, AADACL3, DUOXA2, OR14K1, SPATS1, SPMAP2L, AGXT, BCAN, LCOR, PLA2G7, LZTS1, CHST9, TMEM145, COL22A1, SLC36A3, SLC7A13, IGDCC3, KCNE5, TYR, KLRC4-KLRK1, ZBED6, POLR3G, PF4V1, PPEF1, CCER2, C1orf185, ABCA4, STATH, ADAM29, RAB40AL, KCNJ6, ZNF80, ARNT2, CSTA, GALP, PLG, MFAP5, SAMD7, MAPK8IP2, OR10W1, CALML3, LOC102724652, SMIM23, NOTO, PROKR2, GNG13, KRT72, CIB4, ACAA2, CLPSL2, ACOT1, HEATR9, PRG4, CLSTN3, LECT2, AKAIN1, TNP1, TNN, OR5P2, NPR3, LIPN, SLC22A31, GOLGA8K, LIPI, ELOVL7, AQP12B, TRIML2, OLAH, PCTP, HMGN5, KNDC1, JCHAIN, DES, STMN4, FNDC4, MYH2, MAGEL2, IGLON5, CST5, C1QL4, VIPR2, CYP24A1, CST4, PNLIPRP3, FSTL5, LELP1, C8A, ST6GALNAC4, TAS2R1, RXRG, LRRC38, OPN1LW, LPO, FLG, KIR3DL1, DPP6, ACAD11, PLGLB2, GML, VGF, GAGE10, KITLG, LHX5, LCE3E, CBS, ACTRT1, MUC17, CREB3L3, GGH, ZAR1L, AWAT1, MINAR2, TRPM1, C3orf80, RNF148, TUBB4A, LCE3C, UPB1, FXYD4, CIDEA, HTR3B, EVX2, FADS1, HSD17B2, PLIN5, C17orf78, TMED7-TICAM2, NOX3, MANEAL, OLIG3, TPRX1, SOAT1, GLRA1, MAGED4, IYD, TRIM60, SLC6A5, SFRP5, HLCS, GMPR, ARG1, TEX28, FCRLA, ANKRD30A, OR2C3, APMAP, PNMA6A, CTSE, PRR5-ARHGAP8, SLC47A2, ASPM, TMEM91, BMP10, JSRP1, PRSS21, LCNL1, OR4N2, IMPG1, CPNE6, PDCL2, THRSP, ATP6V0D2, GGTLC3, PCOLCE2, HNF4G, FBN2, NLRP10, SIRAL2, REG1A, TEKT4, CD79A, NUTM2F, FABP12, ACSM2A, SYN2, POTEG, SLC45A2, OR11A1, VSX1, LINGO1, ALDH1L1, TNFRSF17, RSPO2, AGR3, LMNTD1, SLITRK3, EMID1, KRT17, FAM25A, DHCR7, NUDT10, HAL, OR7E24, OTOG, LRRC10B, CSHL1, PXDNL, TBX20, PLEKHG7, SERPINI2, LRAT, CMTM5, TMEM63C, DGAT2, TGM7, ASCL1, OR2T2, C11orf42, RD3

Column: Table_1.xlsx-Supplemental_Table_1-GeneID
Caption: and NHS (p<0.05 two tailed t test) were identified (723 genes in total) (See **Supplemental Table 1**)  Click here for additional data file
Genes (678): TENT5D, TPPP3, SGK2, FASN, HSD3B1, GLRA1, KNDC1, NOBOX, GJA8, CENPE, VAX2, FAM25A, SPATS1, MUC22, ADGRG2, SLC6A17, GOT1L1, EDDM3A, SLC38A8, PRDM9, TEX38, TPTE, PXDNL, CCL3, FXYD4, ZAR1L, FER1L6, PRL, CSHL1, XAGE1B, ACO1, ACAD11, WFDC12, TMEM97, DPP6, RAB40AL, GRM6, STMN4, DRGX, ACOX2, ACCSL, HNF4A, HEATR9, KLK9, OR52D1, MUC19, GSG1L, THRSP, CDH2, CRYBA1, FOXD3, PPEF1, AGR3, OR6M1, KCNN2, POTEG, E2F7, CHI3L2, PLIN2, GAST, BTG4, ABCC8, PRR27, FABP12, C8A, KCNK12, FFAR1, H2AB3, KRT79, ZP1, CTSE, LECT2, UPK1A, ASCL1, PM20D1, GOLGA8K, ZNF730, LGALS9B, BNIP5, LPO, GSTM1, TRPM1, SOAT1, DIPK1C, OR7A5, CYP24A1, MCHR1, ST6GALNAC4, HILPDA, NAT16, HABP2, MSRB1, ASB18, CPXM1, TMEM91, KRT17, PF4, GABRA5, RGS7BP, GCSAML, IRF4, LRFN2, MSMO1, VPREB3, CCL17, LCNL1, SLITRK3, CYP11B1, GAGE10, EMILIN3, RD3, GCOM1, TBX20, TNN, TMEM145, PRR5-ARHGAP8, GUCA2B, ATP6V0D2, CNDP1, VGF, NXPE2, COL24A1, PANX3, UBE2U, SLC6A5, KCNA1, F9, SP8, KISS1, CPA1, FCN2, MYL1, DRD5, CUX2, CIB4, GAD2, RSPO4, ACTRT1, KRT4, AQP12B, CNBD1, CRAT, EREG, MUC17, TYR, OR4F17, PCDH15, ALDH1L1, GML, POF1B, KITLG, APOC1, HLCS, SLC47A2, BCAN, ACSM2A, KRT6B, UPB1, MOGAT1, LIM2, ADAM29, SDSL, CACNG2, FAM194C, FGF16, DERL3, TMCO2, NHEJ1, PLG, GGT5, PNPLA5, G6PD, DDO, PROKR2, SLC45A2, KCTD8, EVX2, NOTO, PCTP, IZUMO3, PKLR, OR7C1, SLC24A5, OR2T5, CST4, C5orf46, HNF4G, STEAP1B, TPRX1, DLK1, OR2C3, MOCS1, ELOVL3, PATE2, SFTPA1, GPR143, FAR2, CA14, CLMP, CLPSL2, SYN2, GPX3, ATOH7, NCR3LG1, C2orf78, CSMD1, COL22A1, NUTM2F, SLC7A11, MAB21L1, NLRP13, CREB3L3, BOLA2, ACAA2, ASPM, PGA3, IGSF11, RNF148, P2RY1, TMEM202, KRT76, AKAIN1, ACOT1, CRABP1, TMPRSS11E, SPO11, PRDM14, HSD3B2, CD79A, ASB15, AKR1B10, ZDHHC11B, ZNF560, FBXO16, MYPN, HGD, PMEL, APMAP, SYNGR4, CCL11, TAS1R1, SEC14L6, ERV3-1, H2BC10, SLC6A15, GPR174, CHRNA4, FCRLA, PRG4, TAGLN3, ZNF80, LCE3E, BIRC7, PCP4L1, CBS, CHADL, HMX2, GLYATL3, LHX5, SFRP5, TAS2R1, OLFM4, PDE6A, TEX28, LRRC38, OTP, ARL9, BANF2, GOLGA8G, MAPK8IP2, FABP7, ANKRD30BL, FADS2, SLC35G3, EFCAB3, FGFBP1, OR2T2, SAMD7, DGAT2L6, VWC2L, ACSM6, CDH3, FA2H, OR6B3, EZHIP, LRTM1, PEBP4, KCNH8, DHCR7, SYPL2, OR14K1, TRIM55, INSIG1, ACAT2, NOX3, FOXN4, HPN, APBA2, PDZK1, ACSM3, NANOS1, ZBED6, CELA3A, TLX1, TOGARAM2, FAM9B, GGH, NCBP2L, PRSS21, LRG1, BLMH, SNTN, KNL1, AQP4, TTLL6, OR5P2, CDC14C, LCE1E, REEP6, C1QL4, LRAT, TAS1R3, PDCL2, C1orf87, TRPM8, GGTLC3, HAMP, BMP10, RXRG, TEKT4, CCDC63, GPR63, AICDA, MS4A18, FGB, CNTF, FCAMR, ANLN, C17orf78, MAGED4, FATE1, SPATA31C1, PNLIPRP3, OR2A25, LINGO1, SEPTIN4, MANEAL, H2AB2, SLC25A18, GABRA1, OR4N2, OMG, MYH2, MC5R, DMBX1, TAFA4, LCE3C, MANSC4, F11, HBG2, SLC22A31, LTK, GPD1, MUC1, FBP1, PNLDC1, CPNE6, IL36G, CALML3, PFKFB4, TRIM60, GLYATL1, NPR3, CABP5, ARG1, SLC17A4, NLRP10, KCNV1, TMED7-TICAM2, FAM25G, REG1A, XIRP1, PHF21B, TEX13D, CYP4F2, PTPRQ, RGS8, PTGDS, LOC102724652, APOBEC1, KLRC4, DUOXA2, FRMPD1, GALNT15, GCKR, GOLGA6L2, GDA, C11orf42, COL26A1, ACOT4, LDHD, TUBB4A, HTR3A, AADACL3, EMID1, IRS4, USH1G, PPARG, PLEKHG7, TIMD4, SLC2A2, FBN2, SLX1B, CMKLR2, IL5RA, MDGA2, CCER2, C1orf185, ZNF727, OR14I1, SAA1, PIWIL3, GMPR, JSRP1, BEND2, CCK, SIGLEC6, PWP2, KCNE5, ELOVL7, OPN1LW, GFRA3, FLG2, NCAPG, C3orf80, DES, CRISP3, HTR3B, KIR3DL1, LGI3, SLC2A7, NEUROD1, KIF1A, LRRC74A, BRDT, ALOX15B, H3C14, SNAP25, IQCJ, MAGEL2, PON3, MAGEB10, LMOD2, CHST9, ACOT2, WDR38, VSX1, MFSD12, OR11H6, GAL, MYO18B, YOD1, CHRNB3, ACTL7A, PLP1, P2RX5, PC, TRIM49C, IGLON5, STATH, CSTA, TMIGD1, LELP1, PCDHA12, KRT72, VSX2, MVD, OR2A1, MDK, FNDC4, TRIM67, GADL1, C12orf56, SLC25A35, CCDC73, ARL14, GNG13, SERPINI2, OR10W1, RNF133, CENPF, KLK2, HAL, FADS1, SOX1, TRIML2, POLR3G, CST5, PTCHD4, MFRP, C1orf141, UGT1A7, CLEC12B, DEFA5, PRDM13, SYT6, OR10A2, AMBP, SYT12, GPR15LG, NWD2, TEX19, PAX2, OCM2, PLCXD2, TMT1B, PLA2G7, ANO7, UBE2QL1, SPRR3, NUDT10, LRRC10, MMD2, VAX1, BCAT2, AWAT1, FGF20, HSFY2, HSD17B2, OR7E24, LMNTD1, SYNE4, OTOG, MFAP5, CCDC177, NPSR1, SPMAP2L, RGS9BP, SLCO4C1, PNMA6A, ESCO2, MYL10, CTAGE9, FOSL1, CMTM5, GALP, OTOP3, CELA2A, DTHD1, SIRAL2, GLDC, FLG, KCNK10, UBIAD1, OTOP2, CBLL2, CFAP95, CHGA, AFM, ANKRD30A, DUXA, SLC36A3, MINAR2, SEC14L4, NKAIN3, ENHO, OR52J3, SLC22A9, OTOL1, ARNT2, ARGFX, CLSTN3, ASPNAT, BEST1, IFNA6, PAGE2B, REG4, C1orf146, OLAH, SLC35G4, TYRP1, FRG2, CSRP3, MOGAT2, CRYM, PLIN5, GUCY2D, PCOLCE2, CIDEA, ZBBX, ABCC11, OTOS, ZIC1, OCA2, CST2, TMEM63C, ODAM, JCHAIN, KCNIP1, FOXD4L4, AGPAT1, DCT, RAB6C, ZNF280B, IMPG1, MLANA, RSPO2, LRRC10B, PAH, DDIT4, ELOVL5, DGAT2, FSTL5, TMEM212, IYD, ANGPTL4, IRX6, LIPI, SLCO1A2, PKHD1, MUC21, VEPH1, HAO2, KLK6, LYPD8, HTRA4, SSMEM1, ABCA4, SFTPC, TNP1, SLC7A13, LZTS1, OR11A1, SMIM23, LIPN, TAAR6, MGST1, TMIGD2, FCRL5, STC1, CLDN25, HMGN5, RUMY3, KLF15, DNAJB8, IGDCC3, ACSBG1, SULT4A1, NEUROG1, PF4V1, AWAT2, CCDC172, PLGLB2, CALR3, MARCO, KCNJ6, MYBPH, PECR, VIPR2, SLC17A1, DTX4, OLIG3, NKAIN4, PCSK2, TNFRSF17, CERS1, ALX1, ASB11, OR51B4, TCF24, AADAC, SLC30A10, AGXT, POU2AF1, GLRA3, NXPH4, PVRIG, TGM7
